Paper: PMC6642271
Source: Rummagene, which extracts columns of genes from supplementary tables. Genes are given as human symbols even where the study used another organism, and not in the table's order.

Column: mmc7.docx-0-Gene_Symbol
Caption: (NM_006547), IGF2BP2 (NM_001007225), RBM3 (NM_001017430), TARBP1 (NM_005646), NOVA1 (NM_002515), NOVA2 (NM_002516) and QKI (NM_006775) (**Supplementary Table 7**)  Supplementary Table 7HCC-regulated RNA bind proteins
Genes (6): RBM3, QKI, IGF2BP3, IGF2BP2, TARBP1, RBMS3
